Gene lists read by software from the paper's tables and supplementary files (Rummagene). Names were converted to human gene symbols, whatever the organism studied; row order is not kept.

Genes (8): YTHDF1 YTHDF3 IGF2BP2 IGF2BP3 YTHDF2 IGF2BP1 YTHDC2 YTHDC1
Column: ijms-26-05620.nxml-Table_3-Regulators

Paper: PMC12193295
